Source: Rummagene, which extracts columns of genes from supplementary tables. Genes are given as human symbols even where the study used another organism, and not in the table's order.

Genes (18): AMOT, DICER1, NAA30, ELK4, AGO4, AGO1, ARMC8, MOB4, PIK3R1, HMGA1, PRKAR2A, CDC25A, BTG2, HMGA2, ACVR2A, KPNA1, CLOCK, ARHGAP12
Column: v1.xml-Table_5-Gene_Symbol_mRNA_Targets

Paper: PMC13763952
